Paper: PMC9969638
Gene lists read by software from the paper's tables and supplementary files (Rummagene). Names were converted to human gene symbols, whatever the organism studied; row order is not kept.

Column: 12957_2023_Article_2954.nxml--Gene
Caption: from each histologic subtype were sent for NGS separately. Sequence data were evaluated (Table **1**)  Results of next-generation sequencing analysisAdenomaKRASBRCA1CDK4TP53APCFBXW7RB1RNF43FLT4KMT2BMLH3PDGFRBPKHD1TMBLow < 10High ≥10Microsatellite
Genes (13): BRCA1, FBXW7, PDGFRB, TP53, KRAS, MLH3, RNF43, RB1, PKHD1, APC, CDK4, FLT4, KMT2B
